Source: Rummagene, which extracts columns of genes from supplementary tables. Genes are given as human symbols even where the study used another organism, and not in the table's order.

Genes (7): CD163, IGFBP2, LRG1, PON3, PRDX6, PRG4, PTGDS
Column: 40520_2024_Article_2903.nxml-Table_2-Protein_ng_mL; 40520_2024_2903_MOESM2_ESM.xlsx-Supplementary_Table_4-Supplementary_Table_4_ROC_analysis_result_of_eight_selected_proteins; 40520_2024_2903_MOESM2_ESM.xlsx-Supplementary_Table_5-Supplementary_Table_5_Mean_decrease_accuracy_and_mean_decrease_Gini_index_of_eight_selected_DEPs; 40520_2024_2903_MOESM2_ESM.xlsx-Supplementary_Table_6-Supplementary_Table_6_Spearman_s_correlation_Rho_values_between_DEPs_and_clinical_indices; 40520_2024_2903_MOESM2_ESM.xlsx-Supplementary_Table_9-Unnamed_2

Genes (366): A1BG, A2M, ABCC2, ABI3BP, ACTA1, ACTB, ADAMDEC1, ADAMTS13, ADAMTSL2, ADAMTSL4, AFM, AGT, AHNAK, ALAD, ALB, ALDOA, ALDOB, AMBP, ANG, ANGPTL6, ANPEP, ANTXR2, ANXA2, APCS, APLP2, APMAP, APOA1, APOA2, APOA4, APOB, APOC1, APOC3, APOC4, APOD, APOE, APOF, APOL1, APOM, AQR, ARF3, ARG1, ARHGAP45, ATRN, AXL, B4GALT1, B4GALT5, BASP1, BCHE, BLTP2, BLVRB, BRCA1, BRIP1, BST1, BTD, C1QA, C1QB, C1QC, C1R, C1RL, C1S, C3, C3orf85, C4A, C4B, C4BPA, C4BPB, C5, C6, C8A, C8B, C8G, C9, CA1, CA2, CAMKV, CASP14, CCDC73, CCL18, CD109, CD163, CD44, CD59, CD5L, CDH1, CDH5, CDKL3, CELSR2, CETP, CFH, CFHR1, CFHR2, CFHR3, CFHR4, CFI, CFL1, CFP, CHGA, CLASP2, CLEC3B, CNTN1, COL18A1, COL1A1, COL6A3, COLEC10, COLEC11, CP, CPB2, CPN1, CPN2, CRISP3, CRP, CRTAC1, CSF1R, CST3, CTSB, CTSD, CTTN, CUBN, DAG1, DBH, DCD, DEFA1, DMKN, DPP4, DSC1, DSG1, DSP, DST, EEF1A1, EFEMP1, EIF4G3, ENO1, ENPP2, ERN1, F10, F11, F12, F13A1, F13B, F2, F5, F9, FABP5, FBLN1, FBLN5, FCGBP, FCGR3A, FCN2, FCN3, FERMT3, FETUB, FGA, FGB, FGG, FGL1, FKBP9, FLG, FLNA, FN1, FUT1, GAPDH, GAS2L2, GC, GNPTG, GP1BA, GPLD1, GPNMB, GPT2, GPX3, H2AC6, H2BC5, H4C13, H6PD, HABP2, HBA1, HBA2, HBB, HBD, HBG2, HDAC8, HGFAC, HLA-A, HLA-B, HLA-C, HNRNPA2B1, HP, HPR, HPX, HRG, HRNR, HSP90AA1, HSP90AB1, HSP90B1, HSPA5, HSPA8, HSPB1, HSPG2, HYI, HYOU1, ICAM2, IGFALS, IGFBP1, IGFBP2, IGFBP3, IGFBP4, IGFBP5, IGFBP6, IGFBP7, IGK, IGL, ISLR, ITGA2, ITIH1, ITIH2, ITIH3, ITIH4, ITLN1, JCHAIN, JUP, KLKB1, KNG1, KRT1, KRT10, KRT13, KRT14, KRT16, KRT17, KRT2, KRT23, KRT5, KRT6A, KRT6B, KRT72, KRT77, KRT78, KRT8, KRT80, KRT84, KRT9, LAMP1, LBP, LCP1, LCP2, LDHA, LDHB, LGALS3BP, LGALS7, LMAN2, LOC102723407, LOC102724971, LPA, LRG1, LRP1, LYVE1, LYZ, MAN1A1, MAN2A1, MARCO, MASP1, MASP2, MBL2, MED30, MME, MMP2, MMRN1, MRPL1, MSN, MST1, NBL1, NRP1, OAF, OGN, ORM1, ORM2, P4HB, PCOLCE, PCSK9, PCYOX1, PF4, PF4V1, PFN1, PGLYRP2, PI16, PIGR, PKM, PKP1, PLA2G7, PLG, PLTP, PODXL, PON1, PON3, PRDX2, PRDX6, PRG2, PRG4, PROC, PROCR, PROS1, PROZ, PTGDS, PTPRG, PVR, PYGB, QSOX1, RARRES2, RBP4, REG3A, RNASE1, RNASE4, ROBO4, S100A11, S100A6, S100A7A, S100A8, SAA1, SAA2, SAA4, SBSN, SCGB1A1, SELENOP, SEMA4B, SERPINA1, SERPINA10, SERPINA11, SERPINA3, SERPINA4, SERPINA5, SERPINA7, SERPINC1, SERPIND1, SERPINF2, SERPING1, SFTPB, SHBG, SLC4A1, SLC7A4, SPARC, SPARCL1, SPESP1, SPP2, SUN3, SYT3, TEX51, TF, TGFBI, THBS1, TLN1, TMPRSS6, TNC, TNXB, TPI1, TPM4, TUBA4A, TXN, UBE2O, UTS2, VASN, VCAM1, VCL, VIM, VNN1, VSIG4, VTN, VWF, YWHAZ
Column: 40520_2024_2903_MOESM2_ESM.xlsx-Supplementary_Table_1-Unnamed_1

Genes (14): ADAMTS13, AXL, CD163, HBA2, HBB, HBD, IGFBP2, LRG1, PON3, PRDX6, PRG4, PTGDS, PYGB, YWHAZ
Column: 40520_2024_2903_MOESM2_ESM.xlsx-Supplementary_Table_2-Unnamed_2

Genes (11): ADAMTS13, AXL, CD163, IGFBP2, LRG1, PON3, PRDX6, PRG4, PTGDS, PYGB, YWHAZ
Column: 40520_2024_2903_MOESM2_ESM.xlsx-Supplementary_Table_3-Supplementary_Table_3_Twelve_selected_proteins

Genes (6): CD163, IGFBP2, LRG1, PON3, PRDX6, PRG4
Column: 40520_2024_2903_MOESM2_ESM.xlsx-Supplementary_Table_7-Unnamed_3

Paper: PMC11671435
